Paper: PMC12813190
Source: Rummagene, which extracts columns of genes from supplementary tables. Genes are given as human symbols even where the study used another organism, and not in the table's order.

Column: Supplementaryfile1.docx-0-Table_S1_The_list_of_primers_and_siRNA_sequence; Supplementaryfile1.docx-0-Table_S1_The_list_of_primers_and_siRNA_sequence_1
Genes (13): CCND1, CCNE1, CDK2, CHEK2, E2F1, GAPDH, PCNA, PIF1, POLA2, POLE, RAD51, RB1, YBX1
